Paper: PMC12806364
Source: Rummagene, which extracts columns of genes from supplementary tables. Genes are given as human symbols even where the study used another organism, and not in the table's order.

Column: QUB2-12-215-s002.csv--Unnamed_1
Genes (213): A1BG A2M AARS1 ABCB6 ACTN4 AFM AGT AHSG ALB AMBP APCS APOA1 APOA2 APOA4 APOB APOC1 APOC3 APOC4 APOD APOE APOF APOH APOL1 APOM ATRN AZGP1 B2M BCHE BTD C1QA C1QB C1QBP C1QC C1R C1RL C1S C2 C3 C4A C4B C4BPA C4BPB C5 C6 C7 C8A C8B C8G C9 CA1 CARD9 CCT5 CD14 CD44 CD5L CDH5 CETP CFB CFD CFH CFHR1 CFHR2 CFHR3 CFHR5 CFI CFP CKAP4 CLEC3B CLTC CLU CNDP1 COMP CP CPB2 CPN1 CPN2 CRISP3 CRP CSE1L CST3 DCTPP1 ECM1 EFEMP1 ERH F10 F11 F12 F13A1 F13B F2 F5 F9 FBLN1 FCGBP FCN3 FETUB FGA FGB FGG FN1 FOXA2 GAPDH GC GCN1 GPLD1 GPS1 GPX3 GSN H3C15 HABP2 HBB HBD HGFAC HMCN1 HP HPR HPX HRG HSP90AB1 HSPA9 HSPD1 IARS1 IGF2 IGFALS IGFBP3 IGLL1 ILF2 IPO5 ITIH1 ITIH2 ITIH3 ITIH4 JUP KLKB1 KNG1 KRT1 KRT10 KRT18 LANCL1 LBP LCAT LGALS3BP LPA LRG1 LRPPRC LUM LYZ MACROH2A1 MACROH2A2 MAGT1 MASP1 MASP2 MBL2 MBOAT7 MKI67 MST1 MYADM NUP133 NUP160 ORM1 ORM2 PGLYRP2 PI16 PLAA PLG PON1 PPP6R3 PRG4 PRKDC PROC PROS1 PROZ PSMD8 PTGDS PZP RANGAP1 RBP4 RECQL RYR2 S100A13 S100A6 S100A8 S100P SAA1 SAA2 SELENOP SELL SERPINA1 SERPINA10 SERPINA3 SERPINA4 SERPINA6 SERPINA7 SERPINC1 SERPIND1 SERPINF1 SERPINF2 SERPING1 SHBG SLC7A5 SPTA1 SSR4 TEK TF TFRC TGFBI THBS1 TTR TUBB VASN VTN VWF XPO5

Column: QUB2-12-215-s007.csv--Unnamed_1
Genes (262): A1BG A2M ACLY ACTG1 ACTN4 ADIPOQ AFM AFP AGT AHSG ALB ALDOA ALDOB AMBP ANG ANPEP APCS APMAP APOA1 APOA2 APOA4 APOB APOC1 APOC3 APOC4 APOD APOE APOF APOH APOL1 APOM ATAD2 ATRN AZGP1 B2M BCHE BTD C16orf46 C1QA C1QB C1QC C1R C1RL C1S C1orf56 C2 C3 C4A C4B C4BPA C4BPB C5 C6 C7 C8A C8B C8G C9 CA1 CA2 CAMP CAT CD14 CD163 CD44 CD5L CDH5 CELSR2 CETP CFAP44 CFB CFD CFH CFHR1 CFHR2 CFHR3 CFHR4 CFHR5 CFI CFP CLEC3B CLTC CLU CNDP1 COLEC11 COMP CP CPB2 CPN1 CPN2 CRISP3 CRP CRTAC1 CST3 DBH DEFA3 EARS2 ECM1 EFEMP1 ENO1 ERH F10 F11 F12 F13A1 F13B F2 F5 F9 FBLN1 FCGBP FCGR3A FCN2 FCN3 FETUB FGA FGB FGG FGL1 FN1 GAPDH GC GP1BA GPLD1 GPX3 GSN H2AC20 H2AJ HABP2 HBA1 HBB HBD HBG2 HFE HGFAC HP HPR HPX HRG HSPA5 HSPD1 HSPG2 IARS1 IFT80 IGF1 IGF2 IGFALS IGFBP2 IGFBP3 IGFBP4 IGFBP6 IGLL1 IGLL5 ITIH1 ITIH2 ITIH3 ITIH4 ITPR1 JCHAIN KAT6A KLKB1 KNG1 KPRP KRT1 KRT14 KRT16 KRT77 KRT9 LBP LCAT LCN2 LCP1 LDHB LEPR LGALS3BP LOC102724971 LPA LRG1 LUM LYVE1 LYZ MAN1A1 MASP1 MASP2 MBL2 MCAM MGAT4B MST1 NUP160 ORM1 ORM2 PCOLCE PCYOX1 PEPD PF4 PGLYRP2 PI16 PIGR PKHD1L1 PLG PON1 PRAP1 PRDX2 PRG4 PROC PROS1 PROZ PRSS1 PRSS3 PTGDS PZP QSOX1 RBP4 RNASE1 S100A6 S100A8 S100A9 S1PR1 SAA1 SAA2 SAA2-SAA4 SAR1A SBK3 SELENOP SELL SEMA3F SERPINA1 SERPINA10 SERPINA3 SERPINA4 SERPINA5 SERPINA6 SERPINA7 SERPINC1 SERPIND1 SERPINF1 SERPINF2 SERPING1 SHBG SIGLEC16 SLC7A5 SOD3 SPP2 SSR4 STMP1 SUPT6H SYNE2 TF TFRC TGFBI THBS1 THBS4 TIMP1 TNN TTR VASN VCAM1 VILL VPS13A VTN VWF WDR4

Column: QUB2-12-215-s005.csv--Unnamed_1
Genes (54): ADIPOQ AGT AIFM1 AMBP APOA4 APOF AZGP1 BTD C16orf46 C1S C3 C4BPB C6 C8A C8B CA1 CD5L CFH CFHR2 CLU CPB2 ECM1 F13A1 F2 F5 FCGBP FCGR3A GP1BA GPLD1 HBB HBD ITIH1 ITIH4 KNG1 KRT2 ORM1 PI16 PLG PRG4 PROC PROS1 PROZ PRSS1 S1PR1 SELL SERPINA3 SERPINA5 SERPINA6 SERPINA7 SERPINC1 SERPINF2 SERPING1 THBS1 VASN
